Paper: PMC7550584
Gene lists read by software from the paper's tables and supplementary files (Rummagene). Names were converted to human gene symbols, whatever the organism studied; row order is not kept.

Column: 41598_2020_74109_MOESM1_ESM.docx-1-Name
Caption: mouse nasal tissue. A total of 558 DEGs were input into the software (Table **S2**)  Supplementary Tables
Genes (359): IL20 F9 CFAP46 ALMS1 KRT4 KCNJ5 KIF19 CEP170B SLC25A27 EPHB3 DUSP29 KIAA1549L THBS1 DPYSL5 SLC26A7 GAD1 SCAF8 CCDC187 DNAJC19 VPS35L CRCT1 DMBX1 TMPRSS11A CCDC138 ZNF488 ARHGEF15 BSCL2 DSCAML1 GADL1 UBTF PDE7B ADA MYT1L NR2E1 CCNB2 SLC22A4 IL15RA YBX2 C2CD3 MTFR2 MCAM ARID2 MUC5AC FAM53B PLPBP LRGUK THBS4 PLOD2 MMP13 ROBO2 KRT16 SPRR2D EFCAB6 ADAMTS4 THOC7 SEPTIN3 ASGR1 TTLL10 COL3A1 CNNM3 HECW1 SLFN13 PCK1 BPIFC GJA1 ASAH2 LYST LGALS4 NCBP3 EPHA5 COL11A1 IL1B MAB21L3 RNF224 TULP1 SLC35D1 SLC1A4 POT1 CAMK2A VSIG8 NOC3L SCD TTLL6 SEMA4C AMBN RNF103 VAMP5 CSF3R SPTBN4 HEMGN TKFC EBF4 HRH4 VCAM1 UBXN10 GXYLT1 PRSS37 TMC6 TMED5 SGMS2 SERPINB10 CCDC13 STEAP4 NDOR1 CFAP100 TIMP1 KRT24 GTF2I CARS2 SLC7A11 DEFB114 ERMN GBP5 ADRA1B UBN2 MEDAG SREK1 RGS11 SLC4A8 EXOC6B TENM2 ACSM1 TCF7L2 BMAL1 KRT15 LACTB2 KALRN CAMSAP2 CYSRT1 ZNF791 CARNS1 DENND6B OGA HILPDA ASPNAT SERPINB12 PRKN CRISPLD2 PRR7 LUM KRT32 FRMD4B FRYL CYP2U1 TIA1 RARRES1 FNBP1 DENND4A KDM5B RGS8 ANKK1 MAP1B SERPINB4 ARK2C LAMC2 POSTN MARCHF3 GFRA4 TTC38 TAC1 VAX2 CD22 SPARC WDR89 MTIF2 KCNJ1 THEM5 ZNF93 ARL6IP6 ZNF76 COL12A1 RARB KRTDAP PCSK4 UBE2I TBC1D30 DSPP ITGAM GK5 CORO2A ST6GALNAC4 CLCN2 GNAZ IL6 CFAP69 ACRBP NEURL1B BIN3 GALNT6 PLCB4 HLCS PHEX MAP6D1 FHIP2B MMS22L CDH4 PRR36 CCL2 PLEKHG3 OGFOD1 MAPK15 TMEM145 SIM2 CEBPD ENDOU MUCL1 ACSS3 CFAP43 CCNG2 PIRT DCAF12L2 SHLD2 GSTA5 SUV39H2 IDI2 TNFRSF9 PPBP POLR2C PDE4C NRXN2 ENAM CEP250 TBX6 SYNPR ACOXL MMP3 CNFN KLF10 CDC20 BZW2 MRGPRG ODAM UNG MUC4 SHANK1 DCT TNFRSF4 TTC21A HJURP CREM FRMPD2 MANSC4 CREB5 EYA1 LYPD6 CASP4 NFASC LDLRAD3 AP5Z1 HACD2 SLC10A1 BTN1A1 AZIN1 ANO6 ADRA2B RALGPS1 ECT2 TSKU SACS PCLAF LCE3E ABHD5 KCTD14 CCNB1 KRT19 TNFRSF12A PSME3 PTPDC1 CXCL1 ZCCHC9 MAB21L4 C2CD4B TSHZ2 MLXIPL SPAG7 E2F7 ZDHHC6 CD80 SFI1 TNFAIP2 IFIT1 SERPINA1 GBP2 SCN8A IP6K2 ARHGAP26 GOLGA7B SERPINB8 SLC4A9 ARHGAP17 KCNA4 BCL2L15 TUBB6 KRT13 LPO TRIM25 TTLL3 FAM219A CASP14 IVNS1ABP PRR13 SEMA6D C5orf46 KATNIP SLC26A4 LYG1 CNGB1 FAM234B AMN1 PITX2 SCIN H1-8 FMO3 SLPI LCE3B GXYLT2 B3GNT5 CRISP3 ESR2 MEF2A TMPRSS11D ITSN1 SLC26A1 TMEM239 DENND5B PER1 HOXB6 PLAT ESPN LRRC43 NUDT7 OASL SGSH TGM1 PAK4 GLRX2 CYP26B1 ATXN7 AMELX TMEM94 S100A9 LRRC17 ELOVL1 UNC13C CLEC2D SYNPO2L NABP1 ADGRF1 ASCL2 ARID3B CCL17 MED16 ATP8A1 MARCHF2 SPON2 PPRC1 CDK7 ATL2 RBM33
